Gene lists read by software from the paper's tables and supplementary files (Rummagene). Names were converted to human gene symbols, whatever the organism studied; row order is not kept.

Genes (15): ADRA1A, ARL2, BCL2, BCL2L2, CRISPLD2, CUL2, CXCR4, FADD, HMGA1, IRS1, MFN2, SIRT3, SIRT4, SMAD3, TRPV3
Column: atm-09-01-66.nxml--Target
Caption: the expression patterns of the miR-15/107 family members in different models of heart damage (**Table 1**)  Expression patterns of miR-15/107 family in heart diseaseHMGA1MFN2 and FBXW7BCL2 and SIRT1SIRT1 and BCL2SMAD3CXCR4SIRT3c-myb, BCL2BCL2L2BCL2ARL2TGFβR1PDK4 and SGK1cyclins D1, D2 and E1ADRA1AIRS1β2-ARCUL2CRISPLD2BCL2 and LC3-BMFN2SIRT4TRPV3FADD

Paper: PMC7859774
